Paper: PMC12663926 (part 4 of 8)
Gene lists read by software from the paper's tables and supplementary files (Rummagene). Names were converted to human gene symbols, whatever the organism studied; row order is not kept.

Column: NIHMS2135134-supplement-supplemental_dataset_5.xlsx-Dataset_S5-Unnamed_260
Genes (10): CILP, HDGF, MT1M, PDGFC, PDS5B, PLEKHH2, PLPP3, RND3, SURF4, THBS1

Column: NIHMS2135134-supplement-supplemental_dataset_5.xlsx-Dataset_S5-Unnamed_261
Genes (10): ARHGEF7, BMP1, C21orf58, DPYSL2, F2R, NHERF2, NRP2, RPL21, VPS51, ZFP36L2

Column: NIHMS2135134-supplement-supplemental_dataset_5.xlsx-Dataset_S5-Unnamed_262
Genes (10): BIN1, CSF1, H2AC20, HAPLN1, PGLS, SFRP2, SLC43A3, SSR2, STK38L, TNIP1

Column: NIHMS2135134-supplement-supplemental_dataset_5.xlsx-Dataset_S5-Unnamed_263
Genes (10): ADGRA2, ANKH, CLMP, FAU, FKBP7, RASD1, RBM8A, SLC25A5, TPBG, UBE2M

Column: NIHMS2135134-supplement-supplemental_dataset_5.xlsx-Dataset_S5-Unnamed_264
Genes (10): AURKAIP1, FAXDC2, HAS1, NME2, PDIA6, PRSS23, RRAD, S100A13, TLL2, VCL

Column: NIHMS2135134-supplement-supplemental_dataset_5.xlsx-Dataset_S5-Unnamed_265
Genes (10): BUB3, CALM1, CGREF1, EDF1, EIF3L, FAM107A, JAK2, RGS3, RTN4, UBE2S

Column: NIHMS2135134-supplement-supplemental_dataset_5.xlsx-Dataset_S5-Unnamed_266
Genes (10): ADD3, ALDH1B1, ATP6AP2, CLMP, MFAP2, NCAPD3, NCK2, SCAND1, SSR3, VASP

Column: NIHMS2135134-supplement-supplemental_dataset_5.xlsx-Dataset_S5-Unnamed_267
Genes (10): CRISPLD2, FLRT2, FSTL1, MMP12, MPZL1, PDPN, TMEM119, TPI1, ZBTB44, ZFAND2A

Column: NIHMS2135134-supplement-supplemental_dataset_5.xlsx-Dataset_S5-Unnamed_268
Genes (10): COL15A1, CYBA, HSP90B1, IER3, KLHL4, PDLIM5, PLPP1, SERINC2, SPRY2, TTC3

Column: NIHMS2135134-supplement-supplemental_dataset_5.xlsx-Dataset_S5-Unnamed_269
Genes (10): BACE2, CFL1, FXYD6, H2AZ1, IL1R1, MEDAG, PLEKHH2, RPL27A, RPS27, TMEM167A

Column: NIHMS2135134-supplement-supplemental_dataset_5.xlsx-Dataset_S5-Unnamed_270
Genes (10): ARID5B, CAST, CD200, DUSP1, H3-3B, NDUFS4, NFKBIA, PRDX5, WNT11, YWHAH

Column: NIHMS2135134-supplement-supplemental_dataset_5.xlsx-Dataset_S5-Unnamed_271
Genes (8): EMC9, F2R, GADD45B, GAS1, LURAP1L, SFRP4, SHFL, TSPO

Column: NIHMS2135134-supplement-supplemental_dataset_5.xlsx-Dataset_S5-Unnamed_272
Genes (10): ARL6IP5, BICC1, CHD1, LIG1, MMP23B, NPC2, PPP1R13L, RNF7, SLITRK4, TGFB1I1

Column: NIHMS2135134-supplement-supplemental_dataset_5.xlsx-Dataset_S5-Unnamed_273
Genes (10): ACTB, COL1A2, MGST1, MOB3B, NT5DC2, REV3L, RSL24D1, SLC39A7, TNFAIP2, UGDH

Column: NIHMS2135134-supplement-supplemental_dataset_5.xlsx-Dataset_S5-Unnamed_274
Genes (10): AEBP1, CBX1, CDC42EP4, CLIC2, EDNRA, GASK1B, HTRA3, PTTG1IP, QPRT, SEC61G

Column: NIHMS2135134-supplement-supplemental_dataset_5.xlsx-Dataset_S5-Unnamed_275
Genes (10): ATP1B2, CHN1, DBI, ENC1, PARP9, RSPO3, SALL4, SCPEP1, SEC13, VAT1

Column: NIHMS2135134-supplement-supplemental_dataset_5.xlsx-Dataset_S5-Unnamed_276
Genes (9): CHURC1, CREG1, LITAF, MCM2, PLIN3, RCN3, SLC25A37, SSBP2, TP53I3

Column: NIHMS2135134-supplement-supplemental_dataset_5.xlsx-Dataset_S5-Unnamed_277
Genes (10): COL5A1, COX5A, HIC1, RAP2A, RARRES2, SLC3A2, SQSTM1, TGM2, TIMP2, TPBG

Column: NIHMS2135134-supplement-supplemental_dataset_5.xlsx-Dataset_S5-Unnamed_278
Genes (10): ADRA2A, ANXA5, ASS1, CD44, FAM20A, INPP5A, PDXK, PML, PPIH, TCN2

Column: NIHMS2135134-supplement-supplemental_dataset_5.xlsx-Dataset_S5-Unnamed_279
Genes (10): BTG2, CD34, CDC25B, CSRP1, EIF4A2, FBXO32, IRS2, KIAA0930, RAMP1, SSC5D

Column: NIHMS2135134-supplement-supplemental_dataset_5.xlsx-Dataset_S5-Unnamed_280
Genes (10): ADCY3, ALPL, C1orf122, COX6A1, ERRFI1, INHBA, MCM6, MDK, MLEC, NFKBIA

Column: NIHMS2135134-supplement-supplemental_dataset_5.xlsx-Dataset_S5-Unnamed_281
Genes (10): ABRACL, CX3CL1, EGLN3, HSPB1, LRPAP1, LTBP4, MAFF, RPL4, SAE1, SORBS3

Column: NIHMS2135134-supplement-supplemental_dataset_5.xlsx-Dataset_S5-Unnamed_282
Genes (9): CKAP4, LMCD1, LRRC59, LXN, NNMT, NUDT15, POLR2J3, VPS13D, ZNF292

Column: NIHMS2135134-supplement-supplemental_dataset_5.xlsx-Dataset_S5-Unnamed_283
Genes (10): ANG, CFH, DYNC2H1, H1-4, MICAL2, SFPQ, TRAFD1, TUSC1, UBTD1, WDR83OS

Column: NIHMS2135134-supplement-supplemental_dataset_5.xlsx-Dataset_S5-Unnamed_284
Genes (10): ARHGEF17, COTL1, CUTC, FOXO3, MINDY2, NFKB1, OCIAD1, TMED9, VEGFD, XBP1

Column: NIHMS2135134-supplement-supplemental_dataset_5.xlsx-Dataset_S5-Unnamed_285
Genes (10): AMD1, BRI3, C1QTNF2, C2, CTSB, FTH1, NEXN, OLFML3, PRDX4, TCEAL8

Column: NIHMS2135134-supplement-supplemental_dataset_5.xlsx-Dataset_S5-Unnamed_286
Genes (10): ATXN3, CD68, CRISPLD2, HEXA, KCNE3, PLAC9, PSIP1, RABAC1, RARB, VDR

Column: NIHMS2135134-supplement-supplemental_dataset_5.xlsx-Dataset_S5-Unnamed_287
Genes (10): ALDH7A1, BCL3, CNIH3, FREM1, HAS1, IL1R1, MCRIP1, MT-ND6, SSR4, SYNGR2

Column: NIHMS2135134-supplement-supplemental_dataset_5.xlsx-Dataset_S5-Unnamed_288
Genes (10): ARHGDIB, CAST, ENPEP, EPHB2, FYN, KCTD11, NME1, P4HA1, SLC38A5, SON

Column: NIHMS2135134-supplement-supplemental_dataset_5.xlsx-Dataset_S5-Unnamed_289
Genes (9): EPHX1, FKBP11, HOMER3, ITGA11, MAT2A, RPS13, SRSF3, TXNDC17, UAP1

Column: NIHMS2135134-supplement-supplemental_dataset_5.xlsx-Dataset_S5-Unnamed_290
Genes (10): ARHGEF4, ATF3, EIF5, GOLM1, ICAM4, OSTC, PARP1, RPL39, SRSF6, TMEM98

Column: NIHMS2135134-supplement-supplemental_dataset_5.xlsx-Dataset_S5-Unnamed_291
Genes (10): ABCA8, ADH5, C1QBP, DBF4, DMD, EPC1, HLA-C, IL6, RCN1, S100A11

Column: NIHMS2135134-supplement-supplemental_dataset_5.xlsx-Dataset_S5-Unnamed_292
Genes (10): ACTN1, ANXA6, BCL2L12, BTN3A3, CDK2AP1, CENPW, DNAJB1, NAMPT, NINJ2, SNX9

Column: NIHMS2135134-supplement-supplemental_dataset_5.xlsx-Dataset_S5-Unnamed_293
Genes (9): CLDN14, FSCN1, HSPG2, IFITM3, PDLIM3, PIM1, PTMS, SMAD3, TACC2

Column: NIHMS2135134-supplement-supplemental_dataset_5.xlsx-Dataset_S5-Unnamed_294
Genes (10): FLNB, GAL, KLF9, LRRN4CL, OSR2, P3H1, PSME2, RAB13, RBBP6, SLFN5

Column: NIHMS2135134-supplement-supplemental_dataset_5.xlsx-Dataset_S5-Unnamed_295
Genes (9): ADCY3, DDX5, ERRFI1, GLT8D1, LTBP2, PDIA6, TMEM140, TPST2, UXT

Column: NIHMS2135134-supplement-supplemental_dataset_5.xlsx-Dataset_S5-Unnamed_296
Genes (10): ADAMTS10, CLIC5, CXCL2, HDLBP, LAMP1, RUNX2, SLC20A1, SMIM3, TFDP1, TRA2B

Column: NIHMS2135134-supplement-supplemental_dataset_5.xlsx-Dataset_S5-Unnamed_297
Genes (10): ATP8B1, FOS, HINT1, HNRNPAB, LRRN2, PGM3, SMYD3, SNX9, SQOR, ZNF106

Column: NIHMS2135134-supplement-supplemental_dataset_5.xlsx-Dataset_S5-Unnamed_298
Genes (10): ARPC2, CRABP2, HEXB, NR4A3, NT5E, SEMA4A, SMIM12, ST13, TRIM47, VEGFB

Column: NIHMS2135134-supplement-supplemental_dataset_5.xlsx-Dataset_S5-Unnamed_299
Genes (9): ABI2, ACTN1, CXCL2, H2AX, HTRA3, IL6, KLF11, TPM3, VMP1

Column: NIHMS2135134-supplement-supplemental_dataset_5.xlsx-Dataset_S5-Unnamed_300
Genes (9): ARHGAP10, CPXM2, ICAM1, IGFBP5, NASP, SERPINF1, SLC12A8, SLIT2, ZFHX4

Column: NIHMS2135134-supplement-supplemental_dataset_5.xlsx-Dataset_S5-Unnamed_301
Genes (10): ANAPC16, CYP1B1, DBN1, IDH2, ISOC2, ITGBL1, MASTL, MT1E, RABAC1, VGLL4

Column: NIHMS2135134-supplement-supplemental_dataset_5.xlsx-Dataset_S5-Unnamed_302
Genes (10): ACVRL1, ATP1B3, C1R, CLSTN3, GBP2, MRAS, NXN, PDK4, RAI14, ZWILCH

Column: NIHMS2135134-supplement-supplemental_dataset_5.xlsx-Dataset_S5-Unnamed_303
Genes (10): ABCB5, AMIGO2, ATXN1, CCDC88A, LTBP1, MT1X, PCOLCE, PLBD1, RCN1, SEMA4A

Column: NIHMS2135134-supplement-supplemental_dataset_5.xlsx-Dataset_S5-Unnamed_304
Genes (10): CLIC1, COL4A2, DCTN3, GASK1B, IL11RA, MYH10, NINJ1, PLXDC2, SEC61G, TNFAIP2

Column: NIHMS2135134-supplement-supplemental_dataset_5.xlsx-Dataset_S5-Unnamed_305
Genes (9): CCN1, DSEL, DUSP8, EMP3, HLA-F, KCNE4, REEP3, TMEM208, TRIOBP

Column: NIHMS2135134-supplement-supplemental_dataset_5.xlsx-Dataset_S5-Unnamed_306
Genes (10): AADAC, CREM, EGFR, EIF4B, JUN, LXN, MIS18A, NT5C3A, PTGER4, TMED9

Column: NIHMS2135134-supplement-supplemental_dataset_5.xlsx-Dataset_S5-Unnamed_307
Genes (9): CKS1B, CLIC1, MRPL32, MT2A, PDIA3, RAB5IF, RETREG1, SSPN, VAMP2

Column: NIHMS2135134-supplement-supplemental_dataset_5.xlsx-Dataset_S5-Unnamed_308
Genes (9): ADH5, EIF3H, HSPB8, PDGFRA, PPIC, PSMA7, RGCC, TRIP10, VGLL4

Column: NIHMS2135134-supplement-supplemental_dataset_5.xlsx-Dataset_S5-Unnamed_309
Genes (9): C19orf53, IGFBP3, MAN1A1, PID1, PPL, PRKDC, RAB13, TPM3, ZBTB16

Column: NIHMS2135134-supplement-supplemental_dataset_5.xlsx-Dataset_S5-Unnamed_310
Genes (9): ARLN, CITED2, CTSL, JAM2, MYLIP, NR4A1, PXN, SURF4, TMED10

Column: NIHMS2135134-supplement-supplemental_dataset_5.xlsx-Dataset_S5-Unnamed_311
Genes (9): ATP6V0E1, GBP5, KDELR2, LPAR1, MEST, STEAP2, TIMELESS, TNFRSF12A, TOB1

Column: NIHMS2135134-supplement-supplemental_dataset_5.xlsx-Dataset_S5-Unnamed_312
Genes (9): GNAI2, JOSD2, KIF5B, PIGT, RUNX1, SERTAD1, TMEM59, XPNPEP2, ZNF267

Column: NIHMS2135134-supplement-supplemental_dataset_5.xlsx-Dataset_S5-Unnamed_313
Genes (9): BCLAF1, FMOD, HAS1, NUAK1, PAICS, SEC24D, SUMO3, UQCRB, VGLL3

Column: NIHMS2135134-supplement-supplemental_dataset_5.xlsx-Dataset_S5-Unnamed_314
Genes (9): ICMT, MARCKS, MT-ND4L, NBL1, PIGT, PLAT, RCN3, RTL8C, UBXN1

Column: NIHMS2135134-supplement-supplemental_dataset_5.xlsx-Dataset_S5-Unnamed_315
Genes (9): ADCY2, CD9, CLIC4, DUSP6, HSPA1B, PAM, REEP4, REL, SCARF2

Column: NIHMS2135134-supplement-supplemental_dataset_5.xlsx-Dataset_S5-Unnamed_316
Genes (9): EEA1, GLUL, MRPL51, MT1E, MYC, PCOLCE2, PTGDS, SEC61B, VDAC1

Column: NIHMS2135134-supplement-supplemental_dataset_5.xlsx-Dataset_S5-Unnamed_317
Genes (9): COL8A2, EPHX2, FAM174C, FBLN2, FMO1, ISLR, POMP, PPP1R10, RALA

Column: NIHMS2135134-supplement-supplemental_dataset_5.xlsx-Dataset_S5-Unnamed_318
Genes (9): ATP1B1, CD82, EFEMP2, EIF4B, JHY, MRPS6, REV3L, TMEM158, TMEM176A

Column: NIHMS2135134-supplement-supplemental_dataset_5.xlsx-Dataset_S5-Unnamed_319
Genes (9): ADGRD1, CAMTA1, CDC42EP2, CDK2AP2, CEBPB, EGR2, PDLIM7, PHIP, PSMD14

Column: NIHMS2135134-supplement-supplemental_dataset_5.xlsx-Dataset_S5-Unnamed_320
Genes (9): ANGPTL1, ATF4, KRT19, LITAF, LTBP2, MICU1, NRM, QPRT, SRSF5

Column: NIHMS2135134-supplement-supplemental_dataset_5.xlsx-Dataset_S5-Unnamed_321
Genes (8): DPYSL3, ETHE1, MT-ND2, NTM, PDCD5, PTPRS, RRAS, SHISA5

Column: NIHMS2135134-supplement-supplemental_dataset_5.xlsx-Dataset_S5-Unnamed_322
Genes (9): ACTB, CPVL, FAM111A, LIMK2, MYH4, OSBPL1A, P4HA1, PDGFRL, PDPN

Column: NIHMS2135134-supplement-supplemental_dataset_5.xlsx-Dataset_S5-Unnamed_323
Genes (9): EEF1D, FKBP10, PDIA4, PSMC3, SPRY2, STEAP1, UNC5B, UPF3A, YIPF2

Column: NIHMS2135134-supplement-supplemental_dataset_5.xlsx-Dataset_S5-Unnamed_324
Genes (9): ARL2BP, CDC42EP4, EGFL6, HSPA5, IL16, SSRP1, STMP1, TRIM16, TUBA1A

Column: NIHMS2135134-supplement-supplemental_dataset_5.xlsx-Dataset_S5-Unnamed_325
Genes (9): BID, FBLIM1, ISOC2, MAP4, NDUFAF8, PTGES, SEC61B, SH3BP5, THBS3

Column: NIHMS2135134-supplement-supplemental_dataset_5.xlsx-Dataset_S5-Unnamed_326
Genes (9): HSP90B1, IGFBP7, LIMA1, NEXN, PROS1, SEMA3A, SSC5D, UBALD2, WDFY1

Column: NIHMS2135134-supplement-supplemental_dataset_5.xlsx-Dataset_S5-Unnamed_327
Genes (9): HACD3, MBOAT2, MYH9, MYOF, PCDH7, PPP1R15A, SLC25A25, SLIT2, SPATS2L

Column: NIHMS2135134-supplement-supplemental_dataset_5.xlsx-Dataset_S5-Unnamed_328
Genes (9): BHLHE41, CANX, IGFBP5, LARP6, PARP12, RFC3, TIMP3, UBC, ZNF791

Column: NIHMS2135134-supplement-supplemental_dataset_5.xlsx-Dataset_S5-Unnamed_329
Genes (9): B4GALT1, CISD1, FST, LTBP3, OLFML2A, PRG4, SNRNP25, SNRPN, TUBB6

Column: NIHMS2135134-supplement-supplemental_dataset_5.xlsx-Dataset_S5-Unnamed_330
Genes (9): ANGPT1, CDC42EP1, CKAP5, IGFBP2, PIM1, RAB3IL1, SURF4, TMEM176A, TTC3

Column: NIHMS2135134-supplement-supplemental_dataset_5.xlsx-Dataset_S5-Unnamed_331
Genes (8): CHST11, ECM1, EIF4EBP1, FAM13A, IL15RA, SDC2, TIMP1, VAT1

Column: NIHMS2135134-supplement-supplemental_dataset_5.xlsx-Dataset_S5-Unnamed_332
Genes (9): AKR1A1, BACE2, BOC, GAS6, HNRNPA1, MTCH1, RTP4, SNRPF, TCEAL9

Column: NIHMS2135134-supplement-supplemental_dataset_5.xlsx-Dataset_S5-Unnamed_333
Genes (9): ACTG1, C11orf24, CCN1, CCND1, CD63, CXCL1, GNG10, LGALS3BP, PNRC1

Column: NIHMS2135134-supplement-supplemental_dataset_5.xlsx-Dataset_S5-Unnamed_334
Genes (9): ANGPTL4, FAM180B, GOLM2, GPATCH8, GRINA, HEXIM1, LRP3, PA2G4, RCN1

Column: NIHMS2135134-supplement-supplemental_dataset_5.xlsx-Dataset_S5-Unnamed_335
Genes (8): BDH2, C11orf24, EMILIN1, RGS2, RHNO1, SELENOK, SMARCA2, TMEM51

Column: NIHMS2135134-supplement-supplemental_dataset_5.xlsx-Dataset_S5-Unnamed_336
Genes (8): AP2S1, BOLA3, C1GALT1, CD151, COLEC12, PHLDA1, ROR2, SMIM7

Column: NIHMS2135134-supplement-supplemental_dataset_5.xlsx-Dataset_S5-Unnamed_337
Genes (8): ADAR, BANF1, DEPP1, EDNRB, EXTL2, OTULINL, SLC25A39, TGFBR1

Column: NIHMS2135134-supplement-supplemental_dataset_5.xlsx-Dataset_S5-Unnamed_338
Genes (8): CHPT1, CTSZ, KDELR3, METTL26, MPHOSPH8, RPL22L1, SRSF3, STX4

Column: NIHMS2135134-supplement-supplemental_dataset_5.xlsx-Dataset_S5-Unnamed_339
Genes (8): ALDH2, DUT, GFRA1, GNPTAB, HNRNPH1, IFIT5, NDRG2, SGCB

Column: NIHMS2135134-supplement-supplemental_dataset_5.xlsx-Dataset_S5-Unnamed_340
Genes (8): ERMN, FOS, MIS18BP1, MLKL, PPP1R13L, RPL36A, TACC1, TMEM258

Column: NIHMS2135134-supplement-supplemental_dataset_5.xlsx-Dataset_S5-Unnamed_341
Genes (8): ACKR3, FDPS, L1TD1, MYH8, PGM1, PRRX1, RBP1, TMBIM4

Column: NIHMS2135134-supplement-supplemental_dataset_5.xlsx-Dataset_S5-Unnamed_342
Genes (7): MEF2D, NAP1L1, PRRX2, PTGS2, SEC61A1, SETBP1, ZNF469

Column: NIHMS2135134-supplement-supplemental_dataset_5.xlsx-Dataset_S5-Unnamed_343
Genes (7): KDELR1, KIAA1755, PAQR4, PLD3, RDH10, TUBB4B, TXN

Column: NIHMS2135134-supplement-supplemental_dataset_5.xlsx-Dataset_S5-Unnamed_344
Genes (8): JUNB, MGAT1, PREB, PTTG1IP, SP100, TCF7, TSPO, VDAC1

Column: NIHMS2135134-supplement-supplemental_dataset_5.xlsx-Dataset_S5-Unnamed_345
Genes (8): ADAMTS4, ATP6V0E1, CLIP4, COL5A2, KDELR2, KIAA0930, KTN1, UQCRB

Column: NIHMS2135134-supplement-supplemental_dataset_5.xlsx-Dataset_S5-Unnamed_346
Genes (8): ACVRL1, C9orf40, CDON, FGL2, HEYL, HOXB2, HSD17B11, VOPP1

Column: NIHMS2135134-supplement-supplemental_dataset_5.xlsx-Dataset_S5-Unnamed_347
Genes (8): AGTRAP, ARMCX1, DSE, FOXP1, IRF4, PLEKHH3, RPS17, SVIL

Column: NIHMS2135134-supplement-supplemental_dataset_5.xlsx-Dataset_S5-Unnamed_348
Genes (8): CAP1, CCNL1, CSE1L, GADD45GIP1, MYO1D, RNF24, SCG5, SMCO2

Column: NIHMS2135134-supplement-supplemental_dataset_5.xlsx-Dataset_S5-Unnamed_349
Genes (8): CLTB, DSN1, HGF, PCOLCE, PPP2R5A, RPLP0, S100A16, TNFAIP8

Column: NIHMS2135134-supplement-supplemental_dataset_5.xlsx-Dataset_S5-Unnamed_350
Genes (8): ALDH2, HSD11B2, OPA3, PLAT, RECK, RECQL, RGS22, STMP1

Column: NIHMS2135134-supplement-supplemental_dataset_5.xlsx-Dataset_S5-Unnamed_351
Genes (8): ANXA5, CHCHD10, FLNB, PSMB10, SAMHD1, SEMA6A, SNRPA1, STARD10

Column: NIHMS2135134-supplement-supplemental_dataset_5.xlsx-Dataset_S5-Unnamed_352
Genes (7): CREG1, LDHB, MPZL1, NCOR2, NUP62, SDCCAG8, SOCS3

Column: NIHMS2135134-supplement-supplemental_dataset_5.xlsx-Dataset_S5-Unnamed_353
Genes (8): ACTN1, ATL1, MDFIC, MTHFD1, PAM, PKIA, PLD3, SWI5

Column: NIHMS2135134-supplement-supplemental_dataset_5.xlsx-Dataset_S5-Unnamed_354
Genes (7): NBPF1, PDIA6, SEC61A1, SLC20A1, TPM4, UBE2S, ZCCHC24

Column: NIHMS2135134-supplement-supplemental_dataset_5.xlsx-Dataset_S5-Unnamed_355
Genes (8): CLIC4, COL8A2, GNB2, ITPKC, JUNB, JUP, KIF5B, RPN2

Column: NIHMS2135134-supplement-supplemental_dataset_5.xlsx-Dataset_S5-Unnamed_356
Genes (8): CASP1, COXFA4, CTDSPL, FHL1, GINM1, GRP, TMEM119, YWHAE

Column: NIHMS2135134-supplement-supplemental_dataset_5.xlsx-Dataset_S5-Unnamed_357
Genes (7): CMBL, ENTPD1, FGFR1OP2, GALNT1, MYH10, PPA1, SEC23A

Column: NIHMS2135134-supplement-supplemental_dataset_5.xlsx-Dataset_S5-Unnamed_358
Genes (8): C19orf53, LOXL1, PPDPF, PRCP, RNF146, RNF152, STK17B, XRN1

Column: NIHMS2135134-supplement-supplemental_dataset_5.xlsx-Dataset_S5-Unnamed_359
Genes (8): ARHGAP21, EIF2AK2, GNAI2, HNRNPH3, NOTCH2, PLIN3, RCN1, SLCO2B1

Column: NIHMS2135134-supplement-supplemental_dataset_5.xlsx-Dataset_S5-Unnamed_360
Genes (8): ATOX1, CDC42EP3, CDC42EP5, HAUS8, MCOLN3, MSN, SNX21, TMEM9

Column: NIHMS2135134-supplement-supplemental_dataset_5.xlsx-Dataset_S5-Unnamed_361
Genes (8): AFDN, CDKN2B, MIDN, PLOD2, PTS, SRP9, TFPI, TRIL

Column: NIHMS2135134-supplement-supplemental_dataset_5.xlsx-Dataset_S5-Unnamed_362
Genes (8): ABCC4, KCTD12, LAYN, MAT2A, SAV1, TCIM, VRK1, YIF1B

Column: NIHMS2135134-supplement-supplemental_dataset_5.xlsx-Dataset_S5-Unnamed_363
Genes (8): ATP5F1B, COL6A2, ENAH, ENO1, EVL, GCC2, OXER1, UBE2Z

Column: NIHMS2135134-supplement-supplemental_dataset_5.xlsx-Dataset_S5-Unnamed_364
Genes (8): ANAPC11, AVEN, COL8A1, FGF12, NECTIN2, RPL3, SESTD1, UBE2L3

Column: NIHMS2135134-supplement-supplemental_dataset_5.xlsx-Dataset_S5-Unnamed_365
Genes (8): ARL4D, DIO2, DNAJA1, GNS, HSP90AB1, TAP1, TEDC1, TPM4

Column: NIHMS2135134-supplement-supplemental_dataset_5.xlsx-Dataset_S5-Unnamed_366
Genes (8): CAT, COX5A, CTBP2, EHBP1, GOPC, GPX8, RFC2, TLL1

Column: NIHMS2135134-supplement-supplemental_dataset_5.xlsx-Dataset_S5-Unnamed_367
Genes (8): ANXA11, C2, CSRNP1, DDAH2, FAM229B, GPX8, HIRIP3, TBC1D2B

Column: NIHMS2135134-supplement-supplemental_dataset_5.xlsx-Dataset_S5-Unnamed_368
Genes (8): DCLK1, HCFC1R1, JDP2, OLFML3, PAFAH1B3, ROBO1, ST6GALNAC5, XAF1

Column: NIHMS2135134-supplement-supplemental_dataset_5.xlsx-Dataset_S5-Unnamed_369
Genes (8): CLIC1, HDAC5, HS6ST2, KIAA0930, PLK3, PSMA4, PXDC1, SPON1

Column: NIHMS2135134-supplement-supplemental_dataset_5.xlsx-Dataset_S5-Unnamed_370
Genes (8): FGFR1, GSTM5, LPL, PARVA, PICALM, RCAN1, RNH1, S100A16

Column: NIHMS2135134-supplement-supplemental_dataset_5.xlsx-Dataset_S5-Unnamed_371
Genes (8): EDIL3, EIF3E, GTF3A, PANX1, SCARA3, SQOR, SYNPO, VASH2

Column: NIHMS2135134-supplement-supplemental_dataset_5.xlsx-Dataset_S5-Unnamed_372
Genes (8): ATF5, CLK1, CYGB, GLT8D2, GSPT1, NUCB2, PPFIBP1, TGFBI

Column: NIHMS2135134-supplement-supplemental_dataset_5.xlsx-Dataset_S5-Unnamed_373
Genes (8): CCNG1, CFAP57, GLIPR1, ICAM1, METTL9, MPRIP, RANGAP1, TMEM205

Column: NIHMS2135134-supplement-supplemental_dataset_5.xlsx-Dataset_S5-Unnamed_374
Genes (7): CILP, EBNA1BP2, LXN, NFKB2, PDIA3, PLP2, RND3

Column: NIHMS2135134-supplement-supplemental_dataset_5.xlsx-Dataset_S5-Unnamed_375
Genes (7): APOE, APOL1, HSPB2, KIF26B, PAPSS1, SERBP1, SRPRB

Column: NIHMS2135134-supplement-supplemental_dataset_5.xlsx-Dataset_S5-Unnamed_376
Genes (8): AEBP1, AMOTL2, ANK2, CDS2, FAM53C, PRRC1, RAB13, RBBP8

Column: NIHMS2135134-supplement-supplemental_dataset_5.xlsx-Dataset_S5-Unnamed_377
Genes (7): CAPG, CSNK2B, FMO1, HEBP1, MT-ND1, NPDC1, TAGLN2

Column: NIHMS2135134-supplement-supplemental_dataset_5.xlsx-Dataset_S5-Unnamed_378
Genes (7): AKR7A2, ATM, DPT, PMAIP1, PTP4A2, SDCBP, SYPL1

Column: NIHMS2135134-supplement-supplemental_dataset_5.xlsx-Dataset_S5-Unnamed_379
Genes (8): ANGPTL2, DPEP1, ERLEC1, ISLR, NAV1, ODC1, SHISA4, THY1

Column: NIHMS2135134-supplement-supplemental_dataset_5.xlsx-Dataset_S5-Unnamed_380
Genes (8): ALDH9A1, ASPN, CDK14, CDKN2C, CES1, EDIL3, RBMS3, SH3BGRL3

Column: NIHMS2135134-supplement-supplemental_dataset_5.xlsx-Dataset_S5-Unnamed_381
Genes (8): B4GALT1, CXCL14, FMO2, GPC1, HSPA1A, MGME1, STEAP1, TNFRSF4

Column: NIHMS2135134-supplement-supplemental_dataset_5.xlsx-Dataset_S5-Unnamed_382
Genes (8): GEM, LY6E, MLF1, PLCE1, SH3BGRL3, SSR3, TLN2, TMEM208

Column: NIHMS2135134-supplement-supplemental_dataset_5.xlsx-Dataset_S5-Unnamed_383
Genes (8): MIIP, MYDGF, NID2, PLEKHA6, PLSCR4, PPIG, SLC7A2, VEGFA

Column: NIHMS2135134-supplement-supplemental_dataset_5.xlsx-Dataset_S5-Unnamed_384
Genes (8): CYP1B1, DYNC2LI1, ETS1, HMCN1, PDGFC, RHOU, SEC13, SNRPE

Column: NIHMS2135134-supplement-supplemental_dataset_5.xlsx-Dataset_S5-Unnamed_385
Genes (7): FAM162A, IFRD1, MRTFB, MYH9, PBX1, SGCB, SUB1

Column: NIHMS2135134-supplement-supplemental_dataset_5.xlsx-Dataset_S5-Unnamed_386
Genes (8): CD68, FANCG, HSPG2, IL6ST, MUSK, NOL3, SPON1, YIPF5

Column: NIHMS2135134-supplement-supplemental_dataset_5.xlsx-Dataset_S5-Unnamed_387
Genes (8): AZI2, C1QTNF3, GEN1, HIPK2, MAP4K5, NECTIN2, PPP1R10, TWIST1

Column: NIHMS2135134-supplement-supplemental_dataset_5.xlsx-Dataset_S5-Unnamed_388
Genes (8): CDO1, MT1A, MX1, PLAU, PRAF2, TNFRSF1A, TSPAN2, UQCC2

Column: NIHMS2135134-supplement-supplemental_dataset_5.xlsx-Dataset_S5-Unnamed_389
Genes (8): C15orf61, DDX3X, GLIS3, IL32, LRRK2, MAFB, PPM1G, STMN1

Column: NIHMS2135134-supplement-supplemental_dataset_5.xlsx-Dataset_S5-Unnamed_390
Genes (8): C7, EIF5, FAM174C, HSPG2, MRPL37, NBEAL1, SERPINE1, TMEM165

Column: NIHMS2135134-supplement-supplemental_dataset_5.xlsx-Dataset_S5-Unnamed_391
Genes (8): AEBP1, CENPS, KDSR, LMNA, MANF, SERPINE2, THY1, TRA2A

Column: NIHMS2135134-supplement-supplemental_dataset_5.xlsx-Dataset_S5-Unnamed_392
Genes (8): AZI2, CEBPD, CNP, CYBRD1, FOLH1, MAF1, MPLKIP, NRP2

Column: NIHMS2135134-supplement-supplemental_dataset_5.xlsx-Dataset_S5-Unnamed_393
Genes (8): BNC2, ENAH, GSTP1, MGP, MT-CYB, TMEM167A, ZBTB16, ZNF521

Column: NIHMS2135134-supplement-supplemental_dataset_5.xlsx-Dataset_S5-Unnamed_394
Genes (8): ACTB, CARHSP1, DAAM2, NR1D2, SH3BP5, SNAI2, TMEM87B, VSIR

Column: NIHMS2135134-supplement-supplemental_dataset_5.xlsx-Dataset_S5-Unnamed_395
Genes (8): ABCC1, ADAM33, ATP5MF, CPQ, CPXM2, IER3, PKIG, SLC39A14

Column: NIHMS2135134-supplement-supplemental_dataset_5.xlsx-Dataset_S5-Unnamed_396
Genes (8): CD83, HSD17B14, LSM7, NUCLEOLIN, PPP1R14B, RHEB, SH3D19, SLIT3

Column: NIHMS2135134-supplement-supplemental_dataset_5.xlsx-Dataset_S5-Unnamed_397
Genes (7): AMD1, ARF5, CFL2, MYL12B, RPL37, SERPING1, SNRPD3

Column: NIHMS2135134-supplement-supplemental_dataset_5.xlsx-Dataset_S5-Unnamed_398
Genes (8): ALDH1A3, INF2, KHDRBS1, LIMD2, LOXL4, PMEPA1, RSRC2, SPSB1

Column: NIHMS2135134-supplement-supplemental_dataset_5.xlsx-Dataset_S5-Unnamed_399
Genes (8): BHLHE40, CCDC8, CDKN2C, CLTA, COL5A3, MEIS3, NPTN, TNFSF14

Column: NIHMS2135134-supplement-supplemental_dataset_5.xlsx-Dataset_S5-Unnamed_400
Genes (7): CPAP, GPC6, KIAA1217, METRNL, PTGIR, SRPRB, TGFBR1

Column: NIHMS2135134-supplement-supplemental_dataset_5.xlsx-Dataset_S5-Unnamed_401
Genes (7): OXCT1, PPP1R15A, PYGO1, RPL22L1, SH3PXD2B, SPOCD1, TFPI

Column: NIHMS2135134-supplement-supplemental_dataset_5.xlsx-Dataset_S5-Unnamed_402
Genes (7): CACNA1G, CHGA, CHST11, GADD45B, NECAP2, SGIP1, SLC25A5

Column: NIHMS2135134-supplement-supplemental_dataset_5.xlsx-Dataset_S5-Unnamed_403
Genes (8): C12orf75, GSTO1, HP1BP3, PGRMC1, PHPT1, RAI14, TTC14, ZBED1

Column: NIHMS2135134-supplement-supplemental_dataset_5.xlsx-Dataset_S5-Unnamed_404
Genes (8): CALM1, DESI2, ITGA5, ITM2A, RBM39, SMOC2, VCL, ZNF331

Column: NIHMS2135134-supplement-supplemental_dataset_5.xlsx-Dataset_S5-Unnamed_405
Genes (8): AKR1C1, ANKRD35, CCNH, GLIS2, HNRNPA1, MSX1, SERPINE1, VGLL3

Column: NIHMS2135134-supplement-supplemental_dataset_5.xlsx-Dataset_S5-Unnamed_406
Genes (8): ERF, FIBP, PCDH7, PPP3CA, RBM5, RPS29, SDK1, SMARCB1

Column: NIHMS2135134-supplement-supplemental_dataset_5.xlsx-Dataset_S5-Unnamed_407
Genes (8): ALDH1A2, CCT3, IGFBP3, ITGA5, KCTD12, MMP19, TMEM123, UCHL1

Column: NIHMS2135134-supplement-supplemental_dataset_5.xlsx-Dataset_S5-Unnamed_408
Genes (7): CD68, CLEC11A, EHBP1L1, GNG5, MPZL1, NBN, SLF1

Column: NIHMS2135134-supplement-supplemental_dataset_5.xlsx-Dataset_S5-Unnamed_409
Genes (8): COL14A1, MITF, SERPINH1, SNRPA, TMED2, TMEM47, TMEM59L, WDR1

Column: NIHMS2135134-supplement-supplemental_dataset_5.xlsx-Dataset_S5-Unnamed_410
Genes (8): ATP5MC2, CADM1, CCN1, CPNE3, LPCAT2, NDUFA6, TANK, TMED3

Column: NIHMS2135134-supplement-supplemental_dataset_5.xlsx-Dataset_S5-Unnamed_411
Genes (8): BSDC1, LRRFIP1, MKNK2, PHF11, PSMG1, SGCD, SRGAP1, SRM

Column: NIHMS2135134-supplement-supplemental_dataset_5.xlsx-Dataset_S5-Unnamed_412
Genes (8): INSIG1, PAPLN, PTN, SMC1A, SPECC1, SRPX2, TMEM130, TMEM54

Column: NIHMS2135134-supplement-supplemental_dataset_5.xlsx-Dataset_S5-Unnamed_413
Genes (7): ARL4C, EIF4EBP1, FAM43A, GGCT, IQGAP1, MMP23B, SC5D

Column: NIHMS2135134-supplement-supplemental_dataset_5.xlsx-Dataset_S5-Unnamed_414
Genes (8): AKAP9, ATOX1, CCN2, CYB5A, ITGA1, NCAPH2, NUPR1, POLD4

Column: NIHMS2135134-supplement-supplemental_dataset_5.xlsx-Dataset_S5-Unnamed_415
Genes (8): ACBD3, CD47, ENY2, FUOM, GCH1, HMCN1, PLXDC2, ZNF703

Column: NIHMS2135134-supplement-supplemental_dataset_5.xlsx-Dataset_S5-Unnamed_416
Genes (7): DBI, GLUL, RANBP1, SLC7A8, SNRPC, WWTR1, YWHAQ

Column: NIHMS2135134-supplement-supplemental_dataset_5.xlsx-Dataset_S5-Unnamed_417
Genes (8): ANP32B, CDK5RAP2, CES1, CTSS, ERAP1, ID2, PCF11, TUBB

Column: NIHMS2135134-supplement-supplemental_dataset_5.xlsx-Dataset_S5-Unnamed_418
Genes (8): BCL7C, FKBP10, GATA6, LIMS2, MYC, ROR1, SCN1B, SERP1

Column: NIHMS2135134-supplement-supplemental_dataset_5.xlsx-Dataset_S5-Unnamed_419
Genes (8): ANGPTL2, CEBPB, ISOC2, LACTB, NR1D1, RIN2, SLCO3A1, SSU72

Column: NIHMS2135134-supplement-supplemental_dataset_5.xlsx-Dataset_S5-Unnamed_420
Genes (8): ANTXR2, ATAD3A, ATF4, CNDP2, CRELD2, ERCC1, FAM216B, LUC7L2

Column: NIHMS2135134-supplement-supplemental_dataset_5.xlsx-Dataset_S5-Unnamed_421
Genes (8): ATP6V0C, CNTFR, GADD45G, LRFN5, MARCKS, PDE1A, TMEM263, TSKU

Column: NIHMS2135134-supplement-supplemental_dataset_5.xlsx-Dataset_S5-Unnamed_422
Genes (8): ARL1, CCNG2, COL6A2, CORO2B, HNRNPD, MYO1C, RBMS1, TGFBR2

Column: NIHMS2135134-supplement-supplemental_dataset_5.xlsx-Dataset_S5-Unnamed_423
Genes (8): HLA-DRA, MAFK, NCK1, PNRC1, SVIL, TCF25, TMEM98, TMSB10

Column: NIHMS2135134-supplement-supplemental_dataset_5.xlsx-Dataset_S5-Unnamed_424
Genes (8): AKAP12, ATP5F1A, BBLN, CDC42EP4, CTSO, ITGAV, ITGB3BP, PLIN3

Column: NIHMS2135134-supplement-supplemental_dataset_5.xlsx-Dataset_S5-Unnamed_425
Genes (8): CCN2, CMBL, CSF1, H6PD, LPAR1, PSMA5, SYTL2, TEAD1

Column: NIHMS2135134-supplement-supplemental_dataset_5.xlsx-Dataset_S5-Unnamed_426
Genes (8): AHNAK, BAX, C1QTNF6, IFT20, JAK1, LONRF3, SDF2L1, TSPYL1

Column: NIHMS2135134-supplement-supplemental_dataset_5.xlsx-Dataset_S5-Unnamed_427
Genes (8): DNAJC1, FKBP5, INAFM1, MACROH2A1, MLH3, NR2F1, SCARB2, TMEM132C

Column: NIHMS2135134-supplement-supplemental_dataset_5.xlsx-Dataset_S5-Unnamed_428
Genes (7): ANXA2, DAD1, MANF, NFIC, PIK3IP1, SH3PXD2B, VIM

Column: NIHMS2135134-supplement-supplemental_dataset_5.xlsx-Dataset_S5-Unnamed_429
Genes (8): GGT5, HOXB2, LRRN4CL, MT-CO1, MT-ND4L, NFIB, PSMB7, TRADD

Column: NIHMS2135134-supplement-supplemental_dataset_5.xlsx-Dataset_S5-Unnamed_430
Genes (8): AFAP1, C6orf89, CILP2, CITED2, DPM2, MXRA7, PPIA, PSMB5
